Paper: PMC11031376 (part 1 of 2)
Source: Rummagene, which extracts columns of genes from supplementary tables. Genes are given as human symbols even where the study used another organism, and not in the table's order.

Column: mmc2.xlsx-Supplemental_Table_2-Unnamed_1
Genes (583): ACAP2, ACER3, ACTB, ACTR2, ADA2, ADAP2, ADCY7, ADPGK, AGFG1, AGO4, AGTPBP1, AGTRAP, AHNAK, AIF1, AKAP13, AKNA, ALDH2, ALDH3B1, ALOX5, ALOX5AP, ANKRD13D, ANKRD44, ANXA1, ANXA2, ANXA5, ANXA6, AOAH, AP1S2, AP2A1, APAF1, APLP2, APOBR, ARAP1, ARHGAP26, ARHGAP30, ARHGAP45, ARHGDIA, ARHGEF40, ARID3A, ARPC1B, ARPC3, ARPC4, ARPC5, ARRB2, ASAH1, ASAP1, ATG16L2, ATP2B1, ATP5F1E, ATP6AP2, ATP6V0B, ATP6V0D1, ATP6V0E1, ATP6V1A, ATP6V1B2, B2M, BACH1, BASP1, BIN2, BLVRB, BNIP3L, BRI3, BST1, BTG1, C19orf38, C1orf162, CAMKK2, CAP1, CAPN2, CAPZA2, CARD16, CASP1, CAST, CBL, CCDC69, CCDC88A, CCDC88B, CCNL1, CCNY, CCPG1, CD14, CD1D, CD300LF, CD302, CD33, CD36, CD4, CD44, CD46, CD48, CD52, CD55, CD68, CD86, CD93, CDA, CDC42, CDC42EP3, CDC42SE1, CEBPB, CEBPD, CELF1, CERT1, CES1, CFD, CFLAR, CFP, CHP1, CKAP4, CLEC12A, CLEC4A, CLEC7A, CLIP1, CMIP, CMTM6, CNPY3, CORO1A, COTL1, CPPED1, CPVL, CREG1, CRTAP, CRYBG1, CSF2RA, CSF3R, CSGALNACT2, CSTA, CSTB, CTDSP1, CTSA, CTSB, CTSD, CTSH, CTSS, CTSZ, CX3CR1, CYBA, CYBB, CYRIB, CYTH1, DAPP1, DAZAP2, DCP2, DDX3X, DDX5, DENND10, DGKZ, DIAPH1, DIAPH2, DMXL2, DOCK2, DOCK8, DOK2, DPYD, DUSP1, DUSP22, DUSP6, DYNLT1, EFHD2, EHBP1L1, EIF1, EIF4A1, EIF4EBP2, EIF4G2, ELOB, EMB, EMILIN2, EMP3, ENTPD1, ERICH1, EVI2A, EVI2B, FAM120A, FAR1, FBP1, FBXL5, FCER1G, FCGR2A, FCGRT, FCN1, FERMT3, FES, FGL2, FGR, FKBP15, FLNA, FMNL1, FNDC3B, FOS, FOSB, FOSL2, FPR1, FRAT2, FTH1, FTL, FYB1, FYN, GAA, GAPT, GAS7, GASK1B, GCA, GLIPR1, GLIPR2, GLRX, GLTP, GLUL, GM2A, GNAI2, GNB2, GNS, GPCPD1, GPSM3, GRB2, GRINA, GRK2, GRK3, GRN, H2AJ, HACD4, HAPSTR1, HCK, HCLS1, HCST, HEBP2, HELZ, HERPUD1, HEXB, HIF1A, HIPK2, HIPK3, HLA-A, HLA-B, HLA-C, HLA-E, HLA-F, HM13, HNMT, HOOK3, HRH2, HSPA1A, ICAM3, ID2, IDS, IER2, IFNGR1, IFNGR2, IGF2R, IGSF6, IL10RA, IL13RA1, IL17RA, IL6R, IQGAP1, IRAK3, IRS2, ITGAL, ITGAM, ITGAX, ITGB2, ITM2B, IVNS1ABP, JAK2, JAML, JUN, JUNB, KCNE3, KCTD12, KIAA0930, KLF10, KLF13, KLF2, KLF4, KLF6, KYNU, LACTB, LAMP1, LAMP2, LAMTOR1, LAMTOR4, LAPTM5, LASP1, LCP1, LEPROT, LGALS3, LGALS8, LILRA2, LILRB2, LILRB3, LITAF, LPGAT1, LRP1, LRRC25, LRRFIP1, LRRK2, LST1, LTA4H, LY86, LY96, LYN, LYST, LYZ, MAFG, MANBA, MAP2K3, MAP3K1, MAP3K2, MAP4K4, MAPK14, MARCKS, MBD2, MCEMP1, MCL1, MCTP1, MEGF9, METTL9, MGAT1, MGST1, MICU1, MIDN, MNDA, MPEG1, MS4A6A, MS4A7, MSL3, MSLN, MSN, MSRB1, MT-CO1, MT-CO3, MT-ND1, MTMR11, MXD1, MYH9, MYO1F, MYO1G, MYO9B, NAAA, NABP1, NADK, NAGK, NAIP, NAMPT, NBEAL2, NCF1, NCF2, NCKAP1L, NCOA4, NFKBIA, NFKBIZ, NICOL1, NIN, NINJ1, NLRP3, NOTCH2, NPC2, NPTN, NRGN, NUMB, NUP214, OAZ1, OGFR, OGFRL1, OS9, OSBPL11, OSTF1, OTULINL, PABPC1, PADI4, PAK1, PCBP1, PCMT1, PCNX1, PCSK7, PDXK, PECAM1, PFDN5, PGAM1, PGD, PICALM, PILRA, PKM, PLAC8, PLAUR, PLBD1, PLCB2, PLD3, PLEC, PLEKHO1, PLSCR1, PLXDC2, PNPLA8, PNRC1, POLE4, POU2F2, PPP1R15A, PPP2R5A, PPT1, PRAM1, PRCP, PREX1, PRKACA, PSAP, PSEN1, PSTPIP1, PTAFR, PTK2B, PTP4A2, PTPN12, PTPN18, PTPRC, PTPRE, PYGL, QKI, QSOX1, RAB10, RAB11FIP1, RAB27A, RAB31, RAB32, RAB3D, RAB5IF, RAB8B, RAC1, RAF1, RAP1A, RAP2B, RASSF2, RASSF4, RBM47, RBMS1, RBPJ, REEP5, RESF1, RETN, RFLNB, RGS18, RGS2, RHOG, RHOQ, RHOU, RILPL2, RIOK3, RIPOR2, RIT1, RNF130, RNF166, RNF213, RNF24, RNPEPL1, RPS6KA3, RSRP1, RTN3, RTN4, RXRA, S100A10, S100A11, S100A12, S100A4, S100A6, S100A8, S100A9, SAMHD1, SAMSN1, SAT1, SAT2, SCPEP1, SDCBP, SEC11A, SELL, SELPLG, SERP1, SERPINA1, SERPINB1, SERPINB8, SH3BGRL, SH3BGRL3, SH3BP2, SHKBP1, SHTN1, SIRPA, SIRPB1, SLA, SLC11A1, SLC16A3, SLC24A4, SLC25A24, SLC2A3, SLC36A4, SLC40A1, SLC7A7, SLCO3A1, SMAP2, SNX10, SNX27, SOAT1, SOD2, SORL1, SPG21, SPI1, SQOR, SQSTM1, SSH2, STAT2, STAT3, STAT6, STK10, STK17B, STK38, STK4, STX10, STXBP2, SULT1A1, SYK, TACC1, TALDO1, TANK, TCIRG1, TET2, TFEC, TGFB1, TGFBI, TGOLN2, THEMIS2, TIMP1, TIMP2, TKT, TLE4, TLR2, TLR4, TMED5, TMEM154, TMEM165, TMEM167A, TMEM170B, TMSB10, TMSB4X, TNFAIP2, TNFRSF1B, TNFSF10, TNFSF13B, TPM3, TPP1, TRAF3IP3, TRIM8, TRPS1, TSC22D3, TSPO, TUBA4A, TXNIP, TYMP, TYROBP, UBC, UBE2D1, UBE2D3, UBR4, UNC93B1, USP15, USP3, VASP, VCAN, VCL, VIM, VMP1, VSIR, WARS1, WAS, WASHC4, WIPF1, WSB1, YPEL5, YWHAB, ZBED11, ZBTB7A, ZEB2, ZFAND5, ZFP36, ZFP36L1, ZFYVE16, ZNF106, ZNF217, ZNF385A, ZYX

Column: mmc2.xlsx-Supplemental_Table_2-Unnamed_2
Genes (603): ABI3, ACAA1, ACTB, ACTG1, ACTR3, ADA2, ADISSP, ADRM1, AHNAK, AIF1, AIP, ALDH2, ALOX5AP, ALYREF, ANXA1, ANXA2, ANXA5, AOAH, AP1S2, AP2S1, APH1A, APRT, ARF5, ARF6, ARHGDIB, ARL4C, ARL6IP5, ARPC1B, ARPC2, ARPC3, ARPC4, ARPC5, ARRB2, ASAP1, ATG3, ATP1B1, ATP2B1, ATP5F1C, ATP5F1E, ATP5MC3, ATP5MF, ATP5MK, ATP5PB, ATP6V0B, ATP6V0D1, ATP6V0E1, AURKAIP1, B2M, BASP1, BATF3, BID, BIN1, BLOC1S1, BLOC1S2, BLVRB, BRI3, BRK1, BST2, C12orf75, C19orf53, C1QBP, C1orf162, C1orf54, CACYBP, CALM1, CALM2, CAMK1, CAMTA1, CAP1, CAPG, CAPN2, CAPZA1, CAPZA2, CAPZB, CARD16, CASP1, CCDC107, CCDC124, CCT6A, CD1C, CD1D, CD1E, CD300C, CD33, CD4, CD48, CD52, CD53, CD68, CD74, CD86, CD99, CDC37, CDC42, CDK2AP2, CEBPD, CFL1, CFP, CHCHD2, CHMP2A, CHMP5, CHPT1, CIAO2B, CIB1, CISD1, CKLF, CLEC10A, CLEC2B, CLEC4A, CLEC7A, CLIC1, CLTA, CLTB, CMTM3, CNBP, CNN2, CNPPD1, CNPY3, COMMD8, COMT, COPE, COPS3, COPZ1, CORO1A, CORO1B, COTL1, COX14, COX17, COX5A, COX5B, COX6A1, COX6B1, COX7B, COX8A, COXFA4, CPNE3, CPPED1, CPVL, CRIP1, CSF2RA, CSK, CSNK2B, CSRP1, CST3, CSTB, CTSB, CTSH, CTSS, CTSZ, CX3CR1, CXCL16, CYB5R3, CYBA, CYC1, CYRIB, CYTIP, DAD1, DAPP1, DBI, DBNL, DCTPP1, DCXR, DDT, DECR1, DEGS1, DHRS7, DNAJC15, DOK2, DPYSL2, DRAP1, DSE, DUSP1, DUSP22, DUSP23, DYNC1LI1, DYNLL1, ECHDC1, ECHS1, EDF1, EFHD2, EIF1, EIF3G, EIF3K, EIF4E2, EIF4EBP1, EIF5A, EIF6, ELOVL1, ELOVL5, EMP3, ENHO, EZR, FAM162A, FAM174C, FAM50A, FAM89B, FAU, FCER1A, FCER1G, FCGRT, FGL2, FKBP1A, FKBP2, FOS, FTH1, FTL, FUCA1, FUOM, FXYD5, GABARAP, GABARAPL2, GADD45GIP1, GCA, GDI2, GHITM, GLIPR1, GLIPR2, GLO1, GLRX, GNAI2, GNAS, GNB2, GNG11, GNG5, GPAT3, GPR65, GPSM3, GPX4, GRN, GRPEL1, GSN, GTF2A2, GTF2B, GUK1, H2AZ1, H3-3B, HACD4, HCLS1, HIGD2A, HLA-A, HLA-C, HLA-DMA, HLA-DMB, HLA-DOA, HLA-DPA1, HLA-DPB1, HLA-DQA1, HLA-DQA2, HLA-DQB1, HLA-DRA, HLA-DRB1, HLA-DRB5, HMOX2, HNRNPF, HPGDS, HSBP1, HSDL2, HSPA1A, HSPA5, HSPA8, HSPE1, IAH1, ID2, IDH3G, IFI16, IFITM3, IFNGR1, IFT20, IGSF6, IL10RA, IL13RA1, IL16, IL18, ILK, IMPA2, IRF8, ITGAX, ITGB2, ITGB7, ITM2B, JAML, JPT1, JUNB, KCNK6, KCTD12, KDELR2, KLF4, KRT10, LAMTOR1, LAMTOR2, LAMTOR4, LAP3, LCP1, LDHA, LFNG, LGALS2, LGALS3, LGALS9, LIMD2, LIPA, LMNA, LPAR6, LRRC25, LSM10, LSM4, LSM6, LSP1, LST1, LY86, LY96, MAGOH, MARCKS, MBP, MCUB, MCUR1, MED8, METRNL, MICOS10, MICOS13, MOB1A, MRPL13, MRPL14, MRPL17, MRPL18, MRPL20, MRPL3, MRPL40, MRPL43, MRPL54, MRPS6, MRPS7, MS4A6A, MS4A7, MTCH2, MTMR14, MX1, MXD4, MYD88, MYDGF, MYL12A, MYL12B, MYL6, NAA10, NAAA, NAGK, NBDY, NDRG2, NDUFA1, NDUFA11, NDUFA12, NDUFA3, NDUFA9, NDUFAB1, NDUFB11, NDUFB2, NDUFB3, NDUFB4, NDUFB5, NDUFB8, NDUFC2, NDUFS7, NDUFV2, NEDD8, NFKBIA, NICOL1, NOP10, NOPCHAP1, NPC2, NRBF2, NUBP1, NUDT1, NUDT16, OAS1, OAZ1, OST4, OSTF1, OTULINL, P2RY6, PAK1, PARK7, PDCD6, PDCL3, PDIA3, PEA15, PFDN2, PFN1, PGK1, PGLS, PHACTR1, PHB1, PKIB, PKM, PLEK, PLEKHO1, PLP2, PLSCR1, POLR2E, POLR2L, POMP, PON2, PPA1, PPDPF, PPIB, PPM1M, PPP1CB, PPP1R14B, PPP1R7, PPP4C, PPT1, PRCP, PRELID1, PRMT2, PSAP, PSMA2, PSMA3, PSMA7, PSMB1, PSMB2, PSMB3, PSMB6, PSMB8, PSMB9, PSMC4, PSMD8, PSME1, PSME2, PSMF1, PSMG2, PTGES2, PTMS, PTP4A2, PTPRC, PTPRE, PTRHD1, PYCARD, RAB11A, RAB11FIP1, RAB31, RAB32, RAB5C, RAB7A, RAB8A, RAB8B, RAC1, RAN, RANBP1, RAP1A, RAP1B, RASSF4, RBPJ, REEP5, REX1BD, RGCC, RGS10, RGS19, RHEB, RHOA, RHOC, RHOG, RNASE6, RNASET2, RNF130, RNF141, RNF181, RNH1, RPL26L1, RPL36AL, RPL8, RTN4, RTRAF, S100A10, S100A11, S100A4, S100A6, SAMHD1, SAP18, SARAF, SAT1, SCAMP2, SCIMP, SCNM1, SDCBP, SDF2L1, SDHD, SEC11A, SEC13, SEC61B, SEC61G, SELENOK, SELENOT, SELENOW, SELL, SEMA4A, SERF2, SERTAD3, SF3B6, SH3BGRL, SH3BGRL3, SHTN1, SLC1A5, SLC25A5, SLC8A1, SMCO4, SMIM12, SNAP23, SNRNP25, SNRPB, SNRPD3, SNRPG, SNX17, SNX3, SPATS2L, SPCS2, SPI1, SPINT2, SRI, SRP14, SRSF9, SSB, SSBP1, SSR1, SSR3, SSU72, STK38L, SUB1, SUMO1, SUPT4H1, SYNGR2, TAF10, TAGLN2, TAP1, TBCA, TBCB, TCEA3, TGFB1, THEMIS2, TIGAR, TIMM10, TIMM17B, TIMP1, TIMP2, TIPE2, TMA7, TMBIM6, TMED10, TMEM109, TMEM14C, TMEM179B, TMEM219, TMEM230, TMEM50A, TMEM9B, TMSB10, TMSB4X, TPGS1, TPI1, TPM3, TPMT, TRAPPC1, TRMT112, TUBA1A, TUBA1B, TWF2, TXN, TXNDC17, TXNIP, TXNL4A, TYMP, TYROBP, UBC, UBE2A, UBE2D1, UBE2L3, UBE2N, UBE2V2, UBXN1, UCHL3, UCP2, UNC119, UQCR10, UQCR11, VAMP3, VASP, VDAC2, VDAC3, VIM, VOPP1, VPS28, VPS29, WAS, WDR1, WDR83OS, YBX1, YIF1A, YIF1B, YWHAE, YWHAH, ZFP36, ZFP36L1, ZNF385A, ZNF706, ZNHIT1, ZYX

Column: mmc2.xlsx-Supplemental_Table_2-Unnamed_3
Genes (351): ACSL1, ACTB, ADA2, ADM, AGFG1, AGTRAP, AIF1, ANXA2, ANXA5, AOAH, AP1M1, AP1S2, APLP2, APOBEC3A, APOL6, AQP9, ARHGAP26, ARL8B, ARPC2, ARPC5, ARRB2, ASAH1, ASGR1, ATP6V0E1, B2M, BACH1, BCL2A1, BCL6, BID, BLOC1S1, BLVRA, BLVRB, BRI3, BST1, C19orf38, C1orf162, C3AR1, C5AR1, C9orf72, CAMK1, CAPG, CAPN2, CARD16, CASP1, CAST, CCR1, CD14, CD163, CD300A, CD300E, CD302, CD36, CD44, CD48, CD55, CD68, CD93, CDA, CDC42, CDC42EP3, CDKN1A, CDKN2D, CEBPB, CEBPD, CFD, CFP, CHP1, CLEC12A, CLEC4A, CLEC4E, CLEC7A, CNIH4, COTL1, CPD, CPVL, CR1, CSF3R, CST3, CSTA, CTSA, CTSB, CTSD, CTSH, CTSL, CTSS, CTSZ, CYBA, CYBB, CYP1B1, CYP27A1, DENND10, DMXL2, DOCK5, DPEP2, DPYD, DPYSL2, DRAM1, DUSP1, EAF1, EFHD2, EIF4EBP2, EMILIN2, EMP3, EVI2B, FAM107B, FBP1, FCER1G, FCGR1A, FCGR2A, FCGR3A, FCGRT, FCN1, FGL2, FGR, FKBP1A, FLNA, FNDC3B, FOS, FOSB, FOSL2, FPR1, FTH1, FTL, FYB1, GADD45B, GASK1B, GBP1, GBP2, GCA, GCH1, GIMAP4, GLRX, GM2A, GNB2, GNS, GPBAR1, GPCPD1, GRINA, GRN, GRPEL1, GSR, GYG1, H2AJ, HCK, HERPUD1, HIF1A, HIPK2, HLA-B, HMOX1, HNMT, HOMER3, HRH2, HSBP1, HSPA5, ID2, IER5, IFI30, IFITM3, IFNAR1, IFNAR2, IFNGR2, IGF2R, IGFBP7, IGSF6, IL6ST, IQGAP1, IRAK3, ITGAL, ITGAX, ITGB2, JAK2, JAZF1, JUNB, KCTD12, KLF4, LACTB, LAP3, LAPTM5, LCP1, LGALS1, LGALS2, LGALS3, LILRA1, LILRA2, LILRA5, LILRB1, LILRB2, LILRB3, LRP1, LRRC25, LRRK2, LSM6, LST1, LY96, LYST, LYZ, MAFB, MAP3K8, MARCKS, MBD2, MCEMP1, MCL1, MCUB, MEGF9, METRNL, MIDN, MNDA, MPEG1, MS4A6A, MS4A7, MT2A, MTSS1, MYO1F, MYOF, NAGA, NAIP, NAMPT, NCF1, NCF2, NFIL3, NFKBIA, NFKBIZ, NICOL1, NINJ1, NOP10, NPC2, NPL, NRGN, OAZ1, OLIG1, P2RY13, PECAM1, PELI1, PFKFB3, PFN1, PIK3AP1, PILRA, PIM1, PIM3, PLAC8, PLAUR, PLBD1, PLIN2, PLSCR1, PLXDC2, POLE4, POU2F2, PPIF, PPP1R15A, PPT1, PRKACA, PSAP, PSME2, PTAFR, PTGER2, PTPRE, RAB20, RAB27A, RAB31, RASSF4, RBM47, REEP5, RGS10, RGS19, RGS2, RHBDF2, RHOG, RNASE2, RNF13, RNF144B, RNF149, RNH1, RRAS, S100A10, S100A11, S100A12, S100A4, S100A6, S100A8, S100A9, SAMHD1, SAMSN1, SAT1, SCIMP, SCPEP1, SDCBP, SDF2L1, SECTM1, SERPINA1, SH3BGRL3, SH3BP2, SHTN1, SIGLEC14, SLA, SLC11A1, SLC25A37, SLC2A3, SLC31A2, SLC7A7, SLC8A1, SMAP2, SMCO4, SNX10, SOCS3, SOD2, SPCS3, SPI1, SRGN, STAT1, STX11, SYNGR2, TCF7L2, TCIRG1, THBS1, TIMP2, TKT, TLR2, TLR4, TLR5, TMEM167A, TMEM170B, TMEM176A, TMEM176B, TMSB10, TMSB4X, TNFAIP3, TNFRSF14, TNFRSF1B, TNFSF10, TNFSF13B, TREM1, TRIB1, TSPO, TUT7, TYMP, TYROBP, UBE2D1, UPP1, USP3, VASP, VCAN, VMP1, VTI1B, WARS1, YPEL2, ZDHHC20, ZEB2, ZFAND5, ZFP36, ZFP36L1, ZYX

Column: mmc2.xlsx-Supplemental_Table_2-Unnamed_4
Genes (207): ACTB, ACTG1, AIF1, ALDH2, ALOX5AP, ANXA1, ANXA2, ANXA5, APOC2, APOE, ARL6IP5, ARPC1B, ARPC3, ARPC5, ASGR2, ATP5F1E, ATP5MG, ATP5PD, ATP6V0E1, ATP6V1F, B2M, BLVRB, BRI3, BRK1, C1orf162, C1orf54, CALM2, CALR, CAPG, CARD16, CASP1, CD163, CD1D, CD36, CD52, CD63, CD68, CD74, CD9, CDC42, CDC42EP3, CDK2AP2, CEBPD, CES1, CFD, CLIC1, CLU, CNIH4, COMMD6, COTL1, COX4I1, COX5B, COX6B1, COX7B, COXFA4, CRELD2, CST3, CSTA, CSTB, CTSH, CTSZ, CYBA, CYSTM1, DAD1, EFHD2, EIF3K, ETHE1, FAU, FCER1G, FCGRT, FCN1, FKBP2, FTH1, FTL, GAPDH, GLIPR1, GLRX, GMFG, GNG5, GRN, HIGD2A, HLA-A, HLA-B, HLA-DMA, HLA-DPA1, HLA-DPB1, HLA-DRA, HLA-DRB1, HNMT, HSP90B1, HSPA5, ICAM3, IFITM2, IGSF6, ITGB2, LAMTOR4, LGALS1, LGALS3, LST1, LY86, LY96, LYZ, METTL9, MGST3, MNDA, MS4A4A, MS4A6A, MSRB1, MSRB2, MYL12A, MYL12B, MYL6, NACA, NCF1, NCF2, NDUFA1, NDUFA12, NDUFA3, NDUFB1, NDUFC1, NOP10, NPC2, OAZ1, OST4, OSTC, OSTF1, PDIA3, PDIA6, PDLIM7, PFDN5, PGAM1, PHPT1, PILRA, PLAC8, PPIB, PRDX5, PRKAR2B, PRR13, PSMB3, PYCARD, RAB2A, RHOG, RNF130, RNF7, RPL10, RPL19, RPL26, RPL28, RPL29, RPL30, RPL32, RPL34, RPL39, RPL8, RPLP1, RPS13, RPS14, RPS15A, RPS19, RPS24, RPS26, RPS27, RPS27L, RPS28, S100A10, S100A11, S100A12, S100A13, S100A4, S100A6, S100A8, S100A9, SDF2L1, SEC11A, SEC61B, SEC61G, SERF2, SERP1, SH3BGRL, SH3BGRL3, SNX3, SPCS1, SPI1, SSR4, STXBP2, TALDO1, TIMP1, TKT, TMSB10, TMSB4X, TNFSF10, TNFSF13B, TPT1, TRAPPC1, TRPM4, TSLIG1, TSPO, TWF2, TXNDC17, TYMP, TYROBP, UBL5, UQCR10, UQCR11, VCAN, VSIR, ZBED11

Column: mmc2.xlsx-Supplemental_Table_2-Unnamed_5
Genes (607): AAK1, ABI3, ACAA1, ACAP2, ACSL1, ACTB, ACTR2, ACTR3, ADA2, ADAM10, ADGRE5, AGFG1, AGTPBP1, AGTRAP, AHNAK, AHR, AIF1, AKAP13, ALDH2, ALOX5, ANAPC11, ANXA1, ANXA11, ANXA2, ANXA5, AOAH, AP1S2, AP2S1, APBB1IP, APLP2, ARF1, ARF4, ARF6, ARHGDIA, ARL6IP5, ARLN, ARPC1B, ARPC2, ARPC3, ARPC4, ARPC5, ARRB2, ASAH1, ASGR1, ATG3, ATP5F1E, ATP5MF, ATP5MJ, ATP5PD, ATP6AP2, ATP6V0B, ATP6V0D1, ATP6V0E1, ATP6V1E1, ATP6V1F, B2M, BACH1, BCL2A1, BLOC1S1, BLVRA, BLVRB, BNIP3L, BRI3, BROX, BTG1, BUD31, C1orf162, C5AR1, C9orf72, CAB39, CALM1, CALM2, CALM3, CAP1, CAPNS1, CAPZA1, CAPZA2, CAPZB, CARD16, CASP1, CASP4, CAST, CCNL1, CCPG1, CCR1, CCR2, CD14, CD163, CD1D, CD300A, CD300E, CD302, CD33, CD36, CD44, CD48, CD52, CD53, CD55, CD63, CD68, CD74, CDC42, CDC42EP3, CDC42SE1, CDK2AP2, CDKN1C, CDV3, CEBPB, CEBPD, CFD, CFL1, CFLAR, CFP, CHMP2A, CHMP4B, CLEC10A, CLEC4E, CLEC7A, CLIC1, CLTA, CLTC, CMTM6, CNIH4, CNPY3, COMMD9, COPE, COPS9, CORO1A, COTL1, COX17, COX6B1, COX8A, CPPED1, CPQ, CPVL, CR1, CREG1, CRIP1, CSF3R, CST3, CSTA, CSTB, CTSA, CTSB, CTSC, CTSD, CTSH, CTSS, CTSZ, CX3CR1, CXCL16, CXCL8, CYBA, CYBB, CYRIB, CYTIP, DAZAP2, DBI, DBNL, DDX3X, DDX5, DICER1, DNAJC3, DOCK2, DOCK8, DOK2, DPYD, DUSP1, DUSP6, DYNLT1, EFHD2, EHBP1L1, EIF1, EIF4E2, EIF4G2, ELOB, EMB, EMILIN2, EMP3, ENY2, ERP44, EVI2B, EZR, FBXL5, FCER1G, FCGR1A, FCGR2A, FCGR2B, FCGRT, FCN1, FERMT3, FGL2, FGR, FKBP1A, FKBP2, FLNA, FLOT1, FMNL1, FOS, FOSB, FPR1, FTH1, FTL, FYB1, FYN, GABARAP, GADD45B, GAPDH, GAPT, GASK1B, GCA, GIMAP4, GLIPR1, GLIPR2, GLRX, GLUL, GNAI2, GNB1, GNB2, GNG5, GNS, GPCPD1, GPR65, GPSM3, GPX4, GRB2, GRINA, GRN, GSTO1, H2AJ, HCK, HCLS1, HCST, HEBP2, HERPUD1, HIF1A, HIGD2A, HIPK3, HLA-B, HLA-C, HLA-DMA, HLA-DMB, HLA-DRA, HLA-DRB1, HLA-DRB5, HM13, HMGB2, HOOK3, HP, HRH2, HSBP1, HSPA5, ID2, IER2, IFI27L2, IFI30, IFITM2, IFITM3, IFNAR1, IFNGR1, IFNGR2, IFT20, IGSF6, IL10RA, IL13RA1, IQGAP1, IRAK3, ITGAM, ITGB2, ITM2B, JAML, JDP2, JMJD1C, JUNB, KCTD12, KDELR2, KLF2, KLF3, KLF4, KRT10, LACTB, LAIR1, LAMP1, LAMTOR2, LAMTOR4, LAP3, LAPTM5, LBR, LCP1, LFNG, LGALS1, LGALS3, LILRA1, LILRA2, LILRA5, LILRB1, LILRB2, LILRB3, LILRB4, LIMD2, LIPA, LRP1, LRPAP1, LRRC25, LRRFIP1, LSM10, LSP1, LST1, LTA4H, LTBR, LY86, LY96, LYN, LYST, LYZ, MAFB, MAP1LC3B, MAP3K1, MBD2, MCEMP1, MCL1, MEF2A, MEGF9, METRNL, METTL9, MFSD1, MGAT1, MICOS10, MNDA, MOB1A, MPEG1, MRPL33, MRPL52, MS4A4A, MS4A6A, MS4A7, MSL3, MSN, MSR1, MT-CO1, MXD1, MYD88, MYDGF, MYL6, MYO1F, MYO1G, NAGK, NAIP, NAMPT, NCF2, NCOA4, NDUFA1, NDUFA12, NDUFB1, NECAP2, NFE2L2, NFKBIA, NFKBIZ, NICOL1, NINJ1, NOP10, NPC2, NPTN, NRGN, NUMB, NUP214, OAS1, OAZ1, OGFRL1, OS9, OSBPL8, OSTF1, OTUD1, P2RY13, P4HA1, P4HB, PAK1, PAK2, PCBP1, PDIA3, PDK4, PECAM1, PET100, PFDN5, PFN1, PGAM1, PGD, PGK1, PGLS, PICALM, PILRA, PKM, PLAC8, PLAUR, PLBD1, PLEC, PLEK, PLIN2, PLP2, PLSCR1, PLXDC2, POLE4, POMP, POR, POU2F2, PPIB, PPP1R15A, PPT1, PRCP, PRKACA, PRKAR1A, PRR13, PSAP, PSMA7, PSMB3, PTBP3, PTP4A2, PTPN12, PTPN2, PTPN6, PTPRC, PTPRE, PYCARD, QKI, RAB10, RAB11FIP1, RAB31, RAB32, RAB5C, RAB5IF, RAB7A, RAB8B, RAC1, RALB, RAP1A, RAP1B, RAP2B, RASSF4, RB1, RBMS1, RBPJ, REEP5, REL, RESF1, RETN, RGS19, RGS2, RHOA, RHOB, RHOG, RILPL2, RIPOR2, RNASE2, RNASE6, RNASET2, RNF13, RNF130, RNF141, RNF149, RNF181, RNH1, RPL36AL, RRAS, RTN3, S100A10, S100A11, S100A12, S100A4, S100A6, S100A8, S100A9, SAMHD1, SAMSN1, SAP30, SAT1, SAT2, SCAND1, SCIMP, SCPEP1, SDCBP, SEC11A, SEC14L1, SEC61B, SEC61G, SELL, SELPLG, SERF2, SERP1, SERPINA1, SH3BGRL, SH3BGRL3, SH3GLB1, SH3KBP1, SIRPA, SIRPB1, SKAP2, SLA, SLC11A1, SLC16A3, SLC25A24, SLC2A3, SLC31A2, SLC8A1, SLCO3A1, SMAP2, SMCO4, SNAP29, SNX2, SOAT1, SOD2, SP100, SPCS2, SPCS3, SPI1, SQSTM1, SRGN, SRRM2, ST8SIA4, STAB1, STAT2, STAT6, STK17B, STK38, STX7, STXBP2, SULF2, SYF2, SYK, SYNGR2, TAOK3, TBXAS1, TET2, TGFB1, TGOLN2, THEMIS2, TIMP1, TIMP2, TKT, TLE4, TLN1, TLR1, TLR2, TLR4, TMA7, TMBIM4, TMBIM6, TMED10, TMED5, TMEM107, TMEM167A, TMEM176A, TMEM176B, TMEM50A, TMOD3, TMSB10, TMSB4X, TNFRSF1A, TNFRSF1B, TNFSF10, TNFSF13B, TNNT1, TPM3, TPP1, TREM1, TRIM38, TRIR, TRMT1, TSPO, TXNDC17, TXNIP, TYMP, TYROBP, UBC, UBE2D1, UBE2R2, UCP2, UPP1, UQCR10, UQCR11, UQCRB, UQCRC1, USP3, VAMP5, VAMP8, VASP, VCAN, VIM, VMP1, VPS28, VPS29, VSIR, WAS, WASHC4, WIPF1, WSB1, YME1L1, YPEL3, YWHAZ, ZBED11, ZDHHC20, ZEB2, ZFAND5, ZFP36, ZFP36L1, ZNF106, ZYX

Column: mmc2.xlsx-Supplemental_Table_2-Unnamed_6
Genes (70): ACTB, AIF1, ANXA2, ANXA5, ARPC5, ATP6V0E1, B2M, BLVRB, BRI3, C1orf162, CARD16, CASP1, CD163, CD36, CD68, CDC42, CDC42EP3, CEBPD, CFD, CNIH4, COTL1, CST3, CSTA, CTSH, CTSZ, CYBA, EFHD2, FCER1G, FCGRT, FCN1, FTH1, FTL, GLRX, GRN, HLA-B, HSPA5, IGSF6, ITGB2, LGALS1, LGALS3, LST1, LY96, LYZ, MNDA, MS4A6A, NCF2, NOP10, NPC2, OAZ1, PILRA, PLAC8, RHOG, S100A10, S100A11, S100A12, S100A4, S100A6, S100A8, S100A9, SH3BGRL3, SPI1, TKT, TMSB10, TMSB4X, TNFSF10, TNFSF13B, TSPO, TYMP, TYROBP, VCAN

Column: mmc2.xlsx-Supplemental_Table_2-Unnamed_7
Genes (16): ADGRG1, AKR1C3, ARHGAP22, BEX3, CD34, CDK6, CPXM1, DNMT3B, DPYSL3, EMP1, LAPTM4B, MMRN1, NYNRIN, SMIM24, SOCS2, ZBTB46

Column: mmc2.xlsx-Supplemental_Table_2-Unnamed_8
Genes (39): ABCG1, ADGRG1, ARFGEF1, ARL3, ARPP19, ATP1B1, ATXN7L3B, C2CD2, CDIP1, CLN5, CSDE1, EEF1AKMT3, EIF2S3, FRMD4B, IQGAP2, LRRC61, LRRC8B, MAP3K7, NAB1, NF1, NIPAL2, PAQR6, PLCH1, PNPLA4, PPIG, PPP1R10, PTCD2, RABGAP1, RBPMS, SETDB1, SLC9A7, TGIF2, TRAF3IP2, UBR5, VGLL4, ZBTB39, ZFP30, ZNF304, ZNF500

Column: mmc2.xlsx-Supplemental_Table_2-Unnamed_9
Genes (644): ACAP2, ACSL1, ACSL4, ACTB, ACTG1, ACTR2, ACTR3, ADA2, ADAM10, ADAM17, ADPGK, AGFG1, AGTPBP1, AGTRAP, AHNAK, AHR, AIF1, AKAP13, ALDH2, ALOX5, ALOX5AP, ANXA1, ANXA2, ANXA5, AOAH, AP1S2, AP2S1, APBB1IP, APLP2, APOBEC3A, AQP9, ARF1, ARHGAP26, ARHGAP30, ARHGDIA, ARHGDIB, ARLN, ARPC1B, ARPC2, ARPC3, ARPC4, ARPC5, ARRB2, ASAH1, ASAP1, ASGR1, ATG3, ATP13A3, ATP1B3, ATP2B1, ATP5F1E, ATP5MJ, ATP6AP2, ATP6V0B, ATP6V0D1, ATP6V0E1, ATP6V1A, ATP6V1B2, ATP6V1F, B2M, BACH1, BASP1, BCL2A1, BCL6, BID, BLOC1S1, BLVRA, BLVRB, BNIP2, BRI3, BST1, C19orf38, C1orf162, C5AR1, C9orf72, CAB39, CALM3, CANX, CAP1, CAPG, CAPN2, CAPNS1, CAPZA1, CAPZA2, CAPZB, CARD16, CASP1, CASP4, CAST, CCDC69, CCNL1, CCNY, CCPG1, CCR1, CD14, CD163, CD1D, CD300A, CD300E, CD302, CD33, CD36, CD4, CD44, CD48, CD52, CD53, CD55, CD63, CD68, CD86, CD93, CDA, CDC42, CDC42EP3, CDC50A, CDKN2D, CEBPB, CEBPD, CES1, CFD, CFL1, CFP, CHMP4B, CHP1, CKAP4, CLEC12A, CLEC4A, CLEC4E, CLEC7A, CLIP1, CMIP, CMTM6, CNIH4, CNN2, CNPY3, COMMD9, COPE, CORO1A, COTL1, CPD, CPPED1, CPQ, CPVL, CR1, CREG1, CRIP1, CRTAP, CSF3R, CSGALNACT2, CST3, CSTA, CSTB, CTNNA1, CTNNB1, CTSA, CTSB, CTSD, CTSH, CTSS, CTSZ, CYBA, CYBB, CYP1B1, CYRIB, DAZAP2, DBNL, DDX3X, DENND10, DMXL2, DNAJC3, DOCK2, DOK2, DPYD, DPYSL2, DUSP1, DUSP6, DYNLT1, EFHD2, EHBP1L1, EIF1, EIF4A1, EIF4EBP2, ELOB, EMILIN2, EMP3, ENTPD1, ERP44, EVI2A, EVI2B, FAM107B, FAM120A, FBP1, FBXL5, FCER1G, FCGR1A, FCGR2A, FCGRT, FCN1, FES, FGD4, FGL2, FGR, FKBP1A, FLNA, FLOT1, FLOT2, FMNL1, FNDC3B, FOS, FOSB, FOSL2, FPR1, FTH1, FTL, FYB1, G6PD, GABARAP, GADD45B, GAPDH, GAS7, GASK1B, GCA, GIMAP4, GLIPR1, GLIPR2, GLRX, GLTP, GLUL, GM2A, GMFG, GNA13, GNAI2, GNAQ, GNB1, GNB2, GNG5, GNS, GPCPD1, GPSM3, GRB2, GRINA, GRN, GRPEL1, GSR, GSTO1, GYG1, H2AJ, H3-3A, HCK, HCLS1, HEBP2, HERPUD1, HEXB, HIF1A, HIPK2, HIPK3, HLA-B, HLA-C, HLA-DMB, HLA-DRA, HLA-DRB1, HLA-DRB5, HM13, HMOX1, HNMT, HOMER3, HOOK3, HRH2, HSBP1, HSPA5, IER2, IER5, IFI30, IFITM2, IFITM3, IFNAR1, IFNGR1, IFNGR2, IFT20, IGF2R, IGSF6, IL10RA, IL13RA1, IL17RA, IL6R, IQGAP1, IRAK3, IRS2, ITGAM, ITGAX, ITGB2, ITM2B, IVNS1ABP, JAML, JDP2, JMJD1C, JOSD2, JUNB, KCNE3, KCTD12, KIAA0930, KLF10, KLF4, KLF6, KYNU, LACTB, LAMP1, LAMTOR1, LAMTOR4, LAP3, LAPTM5, LCP1, LGALS1, LGALS2, LGALS3, LILRA1, LILRA2, LILRA5, LILRB1, LILRB2, LILRB3, LILRB4, LIPA, LITAF, LPGAT1, LRP1, LRPAP1, LRRC25, LRRFIP1, LRRK2, LSM6, LSP1, LST1, LTA4H, LTBR, LY86, LY96, LYN, LYST, LYZ, MAFB, MANBA, MAP1LC3B, MAP3K1, MAP3K2, MAP3K8, MAP4K4, MARCKS, MBD2, MCEMP1, MCL1, MCTP1, MCUB, MEF2A, MEGF9, METRNL, METTL9, MFSD1, MGAT1, MIDN, MNDA, MOB1A, MPEG1, MS4A4A, MS4A6A, MS4A7, MSL3, MSN, MSRB1, MT-CO3, MT2A, MVP, MXD1, MYADM, MYD88, MYH9, MYL6, MYO1F, MYO1G, NADK, NAGK, NAIP, NAMPT, NCF1, NCF2, NCOA4, NDUFB1, NFIL3, NFKBIA, NFKBIZ, NICOL1, NINJ1, NLRP3, NOP10, NPC2, NPTN, NRGN, NUDT16, NUMB, NUP214, OAZ1, OGFRL1, OS9, OSBPL8, OSCAR, OSTF1, OTUD1, P2RY13, P4HB, PABPC1, PAK1, PCBP1, PDIA3, PDXK, PECAM1, PELI1, PFDN5, PFN1, PGAM1, PGD, PGK1, PGLS, PHC2, PICALM, PIK3AP1, PILRA, PIM3, PKM, PLAC8, PLAUR, PLBD1, PLD3, PLEC, PLEK, PLIN2, PLP2, PLSCR1, PLXDC2, PNPLA8, POLE4, POU2F2, PPIB, PPP1R15A, PPT1, PRAM1, PRCP, PRELID1, PREX1, PRKACA, PRKAR1A, PRNP, PRR13, PSAP, PSMB3, PTAFR, PTK2B, PTP4A2, PTPN12, PTPN18, PTPN6, PTPRC, PTPRE, PYCARD, PYGL, QKI, QSOX1, RAB10, RAB11FIP1, RAB1A, RAB27A, RAB31, RAB32, RAB5C, RAB5IF, RAB7A, RAB8B, RAC1, RAD23B, RAP1A, RAP2B, RASSF2, RASSF4, RASSF5, RB1, RBM3, RBM47, RBMS1, RBP7, RBPJ, REEP5, RFLNB, RGS19, RGS2, RHOA, RHOB, RHOG, RILPL2, RIOK3, RIPOR2, RNASE2, RNASE6, RNF13, RNF130, RNF144B, RNF149, RNH1, RPS4Y1, RRAS, RTN3, RXRA, S100A10, S100A11, S100A12, S100A4, S100A6, S100A8, S100A9, SAMHD1, SAMSN1, SAT1, SAT2, SCIMP, SCPEP1, SDCBP, SDF2L1, SEC11A, SELENOK, SELL, SELPLG, SERF2, SERP1, SERPINA1, SERPINB1, SH3BGRL, SH3BGRL3, SH3BP2, SH3BP5, SH3KBP1, SHKBP1, SHTN1, SIRPA, SIRPB1, SKAP2, SLA, SLC11A1, SLC16A3, SLC25A24, SLC2A3, SLC31A2, SLC7A7, SLC8A1, SLCO3A1, SMAP2, SMCO4, SNAP23, SNX10, SNX27, SOAT1, SOD2, SPCS3, SPG21, SPI1, SQOR, SRGN, STAB1, STAT2, STK17B, STX11, STXBP2, SULF2, SULT1A1, SYK, SYNGR2, TBXAS1, TCIRG1, TET2, TGOLN2, THBS1, THEMIS2, TIMP1, TIMP2, TKT, TLE4, TLN1, TLR2, TLR4, TMBIM6, TMED5, TMEM107, TMEM154, TMEM167A, TMEM170B, TMEM176A, TMEM176B, TMSB10, TMSB4X, TNFAIP2, TNFAIP3, TNFRSF1B, TNFSF10, TNFSF13B, TPM3, TPP1, TREM1, TRIB1, TRMT1, TSPO, TYMP, TYROBP, UBC, UBE2D1, UBE2D3, UBE2J1, UCP2, UNC93B1, UPP1, USP3, VAMP3, VAMP5, VAMP8, VASP, VCAN, VIM, VMP1, VNN2, VSIR, VTI1B, WARS1, WAS, WASHC4, WSB1, YWHAB, YWHAZ, ZBED11, ZBTB7A, ZDHHC20, ZEB2, ZFAND5, ZFP36, ZFP36L1, ZNF106, ZNF385A, ZYX

Column: mmc2.xlsx-Supplemental_Table_2-Unnamed_10
Genes (535): A1BG, AAK1, ABRACL, ACTR2, ACTR3, AHSA1, AIF1, AIP, ANAPC11, ANKRD28, ANP32A, ANXA2, ANXA5, APOL6, APRT, ARCN1, ARL4A, ARL6IP4, ARL6IP5, ARLN, ARPC1B, ARPC3, ARPC5, ATG3, ATOX1, ATP5F1E, ATP5IF1, ATP5MC1, ATP5MC2, ATP5MC3, ATP5ME, ATP5MF, ATP5MG, ATP5MK, ATP5PD, ATP5PF, ATP6V0E1, AURKAIP1, AZU1, BACH1, BANF1, BAX, BCL2A1, BID, BLOC1S1, BLVRB, BST2, BTF3L4, C11orf58, C19orf53, C1orf162, CACYBP, CALM1, CALM2, CALR, CAMK1, CAMTA1, CAPRIN1, CAPZA1, CAPZA2, CARD16, CARD8, CBR1, CBX3, CCDC90B, CCR1, CCT3, CCT5, CD163, CD1D, CD300A, CD47, CD53, CD63, CD74, CD81, CDC26, CDC37, CDC42, CDC42EP3, CDC42SE1, CDK2AP2, CDK6, CEBPD, CFD, CFDP1, CHCHD1, CHCHD10, CHCHD7, CHMP2A, CHMP4B, CHMP5, CIAO2B, CLEC11A, CLIC1, CLTA, CLU, CNIH4, COA3, COA6, COMMD3, COMMD6, COMMD8, COMT, COPS9, COX17, COX20, COX4I1, COX5B, COX6A1, COX6B1, COX6C, COX7A2, COX7B, COX7C, COX8A, COXFA4, CPT1A, CRIP1, CST3, CSTB, CTSC, CTSL, CTSZ, CWC15, CX3CR1, CYBA, DAD1, DBI, DDAH2, DDIT4, DDT, DENR, DIAPH2, DNAJA1, DNAJC1, DNAJC8, DOK2, DPM3, DRAP1, DSTN, DUT, DYNC1I2, DYNLL1, DYNLRB1, DYNLT1, EAF2, ECH1, ECHDC1, EDF1, EID1, EIF2S2, EIF3J, EIF5B, ELOB, ELOC, EMP3, ENSA, ERH, ETFB, FABP5, FAU, FCGR1A, FGFR1OP2, FKBP2, FKBP3, FKBP4, FKBP5, FLT3, FTL, GABARAP, GABARAPL2, GADD45B, GADD45GIP1, GCA, GIMAP4, GMFG, GNAS, GNG5, GPX4, GSTP1, GTF2A2, GTF2H5, GTF3A, GTF3C6, GUK1, H1-2, H1-3, H1-4, H2AC6, H2AJ, H2AZ1, H4C3, HLA-DPA1, HLA-DPB1, HLA-DRB1, HLA-DRB5, HMGN1, HMGN3, HNRNPA3, HNRNPAB, HOMER3, HRH2, HSBP1, HSD17B4, HSP90AA1, HSP90AB1, HSP90B1, HSPA1A, HSPA5, HSPA8, HSPB1, HSPD1, HSPE1, HSPH1, IDH1, IFI16, IFI27L2, IFITM2, IFITM3, IFNAR1, IGFBP7, IGSF6, IRF2, JPT1, KRT10, KRTCAP2, LAIR1, LAMTOR2, LAMTOR4, LAP3, LCP1, LDHA, LGALS3, LILRB1, LILRB4, LMAN2, LMNA, LMO2, LRMDA, LRPAP1, LSM10, LSM5, LSM7, LST1, LTBR, MANF, MBNL1, MDH1, MDM2, ME2, MESD, METTL26, MGST2, MGST3, MICOS10, MICOS13, MIF, MNDA, MORF4L1, MORF4L2, MPHOSPH8, MPLKIP, MRPL14, MRPL18, MRPL20, MRPL21, MRPL27, MRPL33, MRPL34, MRPL41, MRPL51, MRPL52, MRPL57, MRPS18C, MRPS21, MRPS34, MRPS5, MRPS6, MS4A4A, MS4A7, MT-ND4L, MT-ND6, MT2A, MTPN, MYDGF, MYL12B, MYL6, MZT2B, NAA38, NANS, NARS1, NDUFA1, NDUFA11, NDUFA12, NDUFA13, NDUFA2, NDUFA3, NDUFA6, NDUFAB1, NDUFAF3, NDUFB1, NDUFB11, NDUFB2, NDUFB3, NDUFB4, NDUFB7, NDUFB8, NDUFC1, NDUFC2, NDUFS5, NDUFS6, NDUFS8, NDUFV2, NDUFV3, NEDD8, NENF, NICOL1, NINJ1, NKG7, NME3, NMI, NOL7, NOP10, NRDC, NUCB2, NUCKS1, NUDC, NUDT1, OST4, OSTC, OSTF1, P2RY13, P4HA1, PA2G4, PAK1, PAK2, PARK7, PARP1, PDCD10, PDCD5, PDIA3, PDIA6, PET100, PFDN2, PHB1, PHPT1, PILRA, PIM1, PIM3, PIN4, PLAC8, PLCG2, PLD3, PLIN2, PNRC1, PNRC2, POLR2L, POMP, PPA1, PPDPF, PPIB, PPP1R14B, PRDX1, PRDX2, PRDX3, PRDX5, PRDX6, PRELID1, PRKAR1A, PRMT2, PSMA4, PSMA7, PSMB6, PSMB8, PSMB9, PSMD4, PSMD8, PSME1, PSME2, PTGES3, PTMA, PTTG1IP, PYCARD, RAB10, RAN, RAP1B, RB1, RBM8A, RBX1, REEP3, REX1BD, RIPOR2, RNASE2, RNASEH2C, RNF181, RNH1, ROMO1, RPL11, RPL12, RPL19, RPL22L1, RPL29, RPL31, RPL36A, RPL36AL, RPL41, RPL7A, RPL8, RPS10, RPS15, RPS17, RPS19, RPS21, RPS27L, RPS28, RPS3, RPS4X, RPS5, RPS7, RPS8, RRAS, S100A10, S100A11, S100A4, S100A6, SAMHD1, SAP18, SCAMP2, SCIMP, SDF2L1, SDHD, SEC11C, SEC61B, SEC61G, SELENOH, SELENOW, SEM1, SERBP1, SERF2, SERPINA1, SET, SH3BGRL, SIVA1, SLC25A24, SLIRP, SMCO4, SNAP23, SNRPD1, SNRPD2, SNRPD3, SNRPG, SNX1, SNX3, SNX6, SOD1, SPCS2, SPCS3, SPI1, SREK1IP1, SRI, SRP14, SRP9, SRRM2, SSB, SSR4, ST13, STIP1, STX7, STXBP3, SUB1, SUGT1, SUMO2, TAF10, TAGLN2, TCEA1, TCEAL4, TIMM8B, TIMP1, TLN1, TMA7, TMCO1, TMEM107, TMEM160, TMEM167A, TMEM258, TMEM59, TMOD3, TMPO, TMSB10, TNFRSF1A, TNFSF10, TPI1, TPM4, TRAPPC1, TRMT1, TRMT112, TSLIG1, TTC1, TUBA1B, TXN, TXNDC17, UBB, UBE2D1, UBE2J1, UBE2L3, UBE2V2, UBL5, UCP2, UFC1, UPF2, UQCC2, UQCC5, UQCR10, UQCR11, UQCRH, VAMP5, VAMP8, VDAC3, VMP1, VPS28, VPS29, WAS, WDR83OS, XBP1, XPO1, YBX1, YWHAE, YWHAG, YWHAH, YWHAZ, ZEB2, ZFP36, ZNF706, ZNHIT1
